Paper: PMC9126928 (part 3 of 5)
Source: Rummagene, which extracts columns of genes from supplementary tables. Genes are given as human symbols even where the study used another organism, and not in the table's order.

Column: 41421_2022_394_MOESM8_ESM.xlsx-SC2-Age_Differentially_Expressed_Genes_DEGs_of_HFs_were_Identified_by_Function_FindMarkers_of_Seurat_R_Package_Using_Wilcox_Method_log2FC_0_05_pct_0_2
Caption: hair graying comparisons (F62W-vs-F62B and F31W-vs-F31B) in most cell populations (Supplementary Fig. S4d, Table S**7**)  Supplementary table S7
Genes (2191): A1BG, AAMDC, AAMP, ABI3BP, ABRACL, ACADVL, ACAT1, ACER3, ACO2, ACP5, ACTB, ACTG1, ACTN1, ACTN4, ACTR10, ACTR2, ACTR3, ADGRL3, ADH5, ADI1, ADIPOR1, ADIRF, ADK, ADRM1, ADSS2, AFF4, AGL, AGPAT2, AGTRAP, AHCYL1, AHI1, AHNAK, AHNAK2, AHSA1, AIG1, AK2, AK3, AK4, AKAP13, AKAP9, ALAD, ALDH2, ALDH3A1, ALDH3A2, ALDH7A1, ALG5, ALKBH5, ALKBH7, ANAPC11, ANAPC13, ANAPC15, ANAPC16, ANAPC5, ANG, ANGPTL7, ANKH, ANKRD11, ANKRD12, ANOS1, ANP32A, ANTXR1, ANXA1, ANXA2, ANXA4, ANXA5, ANXA7, AOPEP, AP1S1, AP1S2, AP2S1, AP3S1, APCDD1, APEX1, APH1A, APLP2, APMAP, APOC1, APOE, APP, AQP3, ARF1, ARF3, ARF4, ARF5, ARF6, ARGLU1, ARHGDIA, ARHGEF10, ARHGEF12, ARID4B, ARID5B, ARL1, ARL2, ARL3, ARL4A, ARL4C, ARL4D, ARL5A, ARL6IP1, ARL6IP4, ARL6IP5, ARL6IP6, ARLN, ARMCX3, ARMCX6, ARPC1A, ARPC1B, ARPC3, ARPC4, ARPC5, ARPC5L, ARPP19, ARRDC1, ART3, ASAH1, ASH1L, ASNSD1, ASPH, ASS1, ATF3, ATF4, ATF6B, ATL3, ATOX1, ATP1A1, ATP1B3, ATP2A2, ATP2B1, ATP2B4, ATP5F1A, ATP5F1B, ATP5F1C, ATP5F1D, ATP5F1E, ATP5IF1, ATP5MC3, ATP5ME, ATP5MF, ATP5MJ, ATP5MK, ATP5PB, ATP5PD, ATP5PF, ATP5PO, ATP6AP1, ATP6AP2, ATP6V0B, ATP6V0D1, ATP6V0E1, ATP6V1E1, ATP6V1F, ATP6V1G1, ATRAID, ATRX, ATXN10, ATXN3, AUP1, AURKAIP1, B2M, B3GAT3, B4GALT1, B4GALT3, B4GAT1, BAD, BAG1, BAG3, BANF1, BARX2, BASP1, BBLN, BCAM, BCAP31, BCAS2, BCKDK, BCLAF1, BEX2, BEX3, BEX4, BGN, BLOC1S2, BLOC1S4, BLVRA, BNC2, BNIP2, BNIP3, BNIPL, BOC, BOLA3, BPTF, BRD4, BRD7, BRIX1, BRK1, BSG, BTF3, BTF3L4, BTG1, BTG2, BTG3, BUD23, BUD31, BZW1, C11orf58, C12orf57, C12orf75, C14orf119, C15orf61, C19orf33, C1QBP, C1QTNF12, C1R, C5orf15, C6orf62, C8orf82, CACYBP, CALD1, CALM2, CALM3, CALML3, CALML5, CALR, CALU, CAMLG, CAP1, CAPG, CAPN1, CAPN2, CAPNS2, CAPZA1, CAPZA2, CAPZB, CARD16, CARD18, CARHSP1, CASP1, CAST, CASTOR1, CAT, CAV1, CAV2, CAVIN3, CBR1, CBX1, CBX3, CCDC107, CCDC12, CCDC124, CCDC3, CCDC47, CCDC50, CCDC59, CCDC85B, CCN2, CCNB1IP1, CCNC, CCND2, CCNDBP1, CCNG1, CCNH, CCNI, CCNL1, CCS, CCT2, CCT3, CCT4, CCT5, CCT6A, CD109, CD164, CD24, CD34, CD44, CD47, CD59, CD63, CD81, CD82, CD9, CD99, CDC26, CDC37, CDC42, CDC42EP3, CDC42SE1, CDC42SE2, CDH1, CDH13, CDH3, CDK4, CDK5RAP3, CEBPB, CEBPD, CEBPZOS, CELSR2, CERCAM, CERS4, CERS6, CFAP251, CFAP298, CFDP1, CFL1, CHCHD2, CHCHD5, CHD9, CHI3L1, CHID1, CHLSN, CHMP1B, CHMP2A, CHMP2B, CHMP3, CHMP4A, CHMP4B, CHMP5, CHPF, CHPT1, CHST2, CHURC1, CIAO2B, CIRBP, CIRSR, CISD1, CISD2, CITED2, CITED4, CKB, CKS1B, CLCA2, CLDN1, CLIC1, CLIC3, CLIC4, CLIP1, CLK1, CLN5, CLPP, CLPTM1, CLPTM1L, CLSTN1, CLTA, CLTB, CLU, CMPK1, CMTM6, CMTM7, CNBP, CNN2, CNN3, CNOT7, CNPY2, CNPY3, COA1, COA3, COA4, COL11A1, COL12A1, COL16A1, COL17A1, COL18A1, COL1A2, COL5A2, COL6A1, COL6A2, COL7A1, COL9A3, COMMD1, COMMD3, COMMD6, COMP, COMTD1, COPA, COPB1, COPRS, COPS4, COPS6, COPS8, COPZ1, CORO1B, COX14, COX17, COX20, COX4I1, COX5A, COX5B, COX6A1, COX6B1, COX6C, COX7A2, COX7A2L, COX7B, COX7C, COX8A, COXFA4, COXFA4L2, CPE, CPNE3, CPQ, CPSF6, CRABP2, CREB5, CREG1, CRELD1, CRIM1, CRIP1, CRLF1, CRYAB, CRYL1, CSDE1, CSNK1A1, CSNK2B, CSPG4, CSRNP1, CSRP1, CST3, CST6, CSTA, CSTB, CSTF3, CTDSP2, CTNNA1, CTNNAL1, CTNNB1, CTSA, CTSB, CTSC, CTSD, CTSK, CTSL, CTSV, CTSZ, CTTN, CUEDC2, CWC15, CXADR, CXCL14, CXCL16, CYB5A, CYB5R3, CYBA, CYBRD1, CYCS, CYP1B1, CYP27A1, CYSTM1, CYTH2, DAAM1, DAD1, DAP, DAP3, DAPL1, DARS1, DAZAP2, DBI, DBN1, DBNL, DCAF13, DCAF6, DCTN2, DCTN3, DCTN6, DCXR, DDAH2, DDB2, DDIT4, DDOST, DDR1, DDT, DDX1, DDX17, DDX18, DDX21, DDX3X, DDX46, DDX5, DDX6, DECR1, DEGS1, DEK, DERL1, DERL2, DEXI, DGCR2, DGCR6L, DGUOK, DHCR24, DHCR7, DHPS, DHRS1, DHRS4L2, DHRS7, DHRSX, DHX15, DHX29, DHX36, DIO2, DKC1, DKK3, DLD, DMAC1, DMKN, DNAJA1, DNAJB11, DNAJB6, DNAJB9, DNAJC15, DNAJC19, DNAJC3, DNAJC4, DNAJC7, DNASE2, DNPEP, DNPH1, DPCD, DPM1, DPM2, DPM3, DPP7, DPY30, DPYSL2, DRG1, DSC2, DSC3, DSG1, DSG3, DSP, DSTN, DUSP1, DUSP10, DUSP14, DUSP23, DUT, DYNC1I2, DYNLL1, DYNLRB1, DYNLT1, DYRK4, EBNA1BP2, EBP, EBPL, ECE1, ECH1, ECHDC1, ECHS1, ECI1, ECRG4, EDF1, EDN2, EEF1A1, EEF1B2, EEF1D, EEF1E1, EEF1G, EEF2, EFEMP1, EFNA1, EFNA3, EFNA4, EFNA5, EFS, EGFR, EGR1, EI24, EID1, EIF1, EIF1AX, EIF1B, EIF2S2, EIF2S3, EIF3A, EIF3D, EIF3E, EIF3F, EIF3G, EIF3H, EIF3I, EIF3J, EIF3K, EIF3L, EIF3M, EIF4A2, EIF4A3, EIF4B, EIF4E, EIF4E2, EIF4G1, EIF4G2, EIF4H, EIF5, EIF5A, EIF5B, EIF6, ELAVL1, ELF1, ELF3, ELL2, ELOB, ELOC, EMC1, EMC10, EMC3, EMC4, EMC6, EMC7, EMG1, EMP2, EMP3, ENAH, ENC1, ENO1, ENSA, ENY2, EPHB6, EPHX1, ERBIN, ERCC1, ERG28, ERGIC1, ERGIC2, ERGIC3, ERI3, ERP29, ERP44, ESD, ESF1, ESYT1, ESYT2, ETF1, ETFB, ETHE1, ETV5, EXOC7, EXOSC7, EXT2, EZR, FAAP20, FABP5, FAHD2B, FAM162A, FAM174A, FAM174C, FAM177A1, FAM229B, FAM3C, FAM89B, FAU, FBL, FBLIM1, FBLN1, FBLN2, FBXO2, FBXO32, FCGRT, FDFT1, FDPS, FDX1, FERMT1, FGF18, FGFR3, FGL2, FIBP, FILIP1L, FIS1, FKBP2, FKBP3, FKBP4, FKBP8, FLNA, FLNB, FLOT1, FLRT3, FNTA, FOS, FOSB, FOSL2, FOXP1, FRG1, FRZB, FSCN1, FST, FTH1, FTL, FUNDC1, FUNDC2, FUS, FXR1, FXYD1, FXYD3, FXYD6, FZD6, FZD7, GABARAP, GABARAPL1, GABARAPL2, GABPB1, GADD45GIP1, GALNT11, GALNT2, GAMT, GAS1, GAS6, GASK1B, GATA3, GATM, GBP2, GCLC, GCLM, GCSH, GDI1, GDI2, GFRA1, GFUS, GGH, GGNBP2, GID8, GIPC1, GJA1, GJB2, GJB6, GLI3, GLO1, GLOD4, GLRX3, GLRX5, GLUD1, GLUL, GMPR, GMPR2, GNAI2, GNAS, GNB1, GNB2, GNG5, GOLGA4, GOLGA7, GOLIM4, GORASP2, GOT1, GPAA1, GPATCH8, GPBP1, GPC1, GPC6, GPNMB, GPX1, GPX4, GRHPR, GRINA, GRSF1, GSDMD, GSS, GSTA4, GSTK1, GSTM3, GSTP1, GTF2A2, GTF2B, GTF2I, GTF3A, GTF3C6, GTPBP4, GUK1, GYG1, H1-0, H1-10, H2AJ, H2AZ1, H3-3A, H3-3B, H4C3, HADHA, HADHB, HAT1, HBP1, HCFC1R1, HDAC2, HDDC2, HDGF, HDLBP, HEBP2, HEG1, HERPUD1, HES1, HES4, HEXB, HIBADH, HIF1A, HIGD2A, HIKESHI, HINT1, HINT2, HIPK3, HLA-A, HLA-B, HLA-C, HLA-E, HM13, HMCES, HMG20B, HMGA1, HMGB1, HMGB2, HMGB3, HMGN1, HMGN2, HMGN3, HMGN5, HMOX2, HNRNPA0, HNRNPA1, HNRNPA2B1, HNRNPA3, HNRNPAB, HNRNPC, HNRNPD, HNRNPDL, HNRNPF, HNRNPH1, HNRNPH2, HNRNPH3, HNRNPK, HNRNPM, HNRNPU, HOOK2, HOPX, HOXC13, HPF1, HR, HRAS, HS6ST1, HSBP1, HSBP1L1, HSD17B10, HSD17B4, HSP90AA1, HSP90B1, HSPA1A, HSPA1B, HSPA2, HSPA5, HSPA8, HSPA9, HSPB1, HSPB8, HSPE1, HSPG2, HTATSF1, HTRA1, HYI, ID1, ID2, ID3, ID4, IDH2, IDH3G, IDI1, IER3IP1, IFFO2, IFI16, IFI27L2, IFITM3, IFNGR1, IFNGR2, IFT25, IFT43, IGFBP2, IGFBP4, IGFBP5, IGFBP7, IK, IL11RA, IL20RB, ILF2, ILF3, ILK, IMP3, IMPA2, IMPDH2, ING2, INTS11, IP6K2, IQGAP1, IRF2BP2, IRF2BPL, IRF6, IRS2, IRX2, IRX4, ISCU, ISM1, ISOC1, ISYNA1, ITFG1, ITGA2, ITGA6, ITGAE, ITGAV, ITGB1, ITGB5, ITGB6, ITM2A, ITM2C, ITPRID2, IVNS1ABP, JAG1, JAG2, JAGN1, JAK1, JKAMP, JMJD1C, JTB, JUN, JUNB, JUND, JUP, KANK1, KARS1, KCNK7, KCTD1, KDELR1, KDELR2, KGD4, KHDRBS1, KIAA1191, KIF5B, KLC3, KLF10, KLF4, KLF5, KLF6, KLHDC2, KLHDC3, KLHDC8B, KMT2E, KMT5C, KPNB1, KRCC1, KRT14, KRT15, KRT16, KRT17, KRT19, KRT25, KRT31, KRT35, KRT5, KRT6A, KRT6B, KRT6C, KRT8, KRT85, KRTAP11-1, KRTCAP2, KRTDAP, KTN1, KXD1, LAD1, LAGE3, LAMA3, LAMB3, LAMC2, LAMP2, LAMTOR2, LAP3, LAPTM4A, LAPTM4B, LARGE2, LARP7, LDHA, LDHB, LEPROT, LFNG, LGALS1, LGALS3BP, LGALS7, LGALS7B, LGMN, LGR4, LGR5, LHX2, LIMA1, LIPA, LITAF, LMAN1, LMAN2, LMCD1, LMNA, LMO4, LOXL1, LPCAT2, LPP, LRATD1, LRIG3, LRP10, LRPAP1, LRRC41, LRRC59, LRRFIP1, LRRFIP2, LSM1, LSM14A, LSM2, LSM3, LSM4, LSM5, LSM6, LSM7, LSR, LTA4H, LTAP1, LTBP2, LTBP4, LUC7L2, LUC7L3, LUM, LY6D, LY6E, LYPD3, LYPD6B, LYPLA1, M6PR, MACF1, MAF, MAFB, MAGED2, MAGEF1, MAGOH, MAGOHB, MANBAL, MANF, MAOB, MAP1B, MAP1LC3B, MAP3K13, MAP4, MAP7, MAPK1IP1L, MAPK6, MAPRE1, MARCKS, MARCKSL1, MARVELD1, MAST4, MAT2A, MATN2, MBNL1, MBTPS1, MCAM, MCL1, MCRIP1, MCTS1, MDH1, MDK, MDM4, MEA1, MEAF6, MED10, MED28, MED29, MED30, MED31, MED4, MEIS2, MESD, MEST, METAP2, METTL26, METTL9, MFAP2, MFF, MFGE8, MGAT1, MGMT, MGP, MGST1, MGST3, MICOS10, MICOS13, MICU2, MIF, MIMS2, MITF, MKKS, MKRN1, MLEC, MLF2, MLLT11, MMADHC, MMP14, MMP24OS, MOB1A, MORF4L1, MORF4L2, MPC1, MPC2, MPG, MPHOSPH6, MPHOSPH8, MPLKIP, MPZL1, MPZL2, MRC2, MRPL12, MRPL13, MRPL14, MRPL16, MRPL18, MRPL20, MRPL21, MRPL22, MRPL23, MRPL27, MRPL28, MRPL3, MRPL33, MRPL34, MRPL36, MRPL37, MRPL4, MRPL40, MRPL43, MRPL47, MRPL51, MRPL52, MRPL54, MRPL55, MRPL57, MRPS12, MRPS14, MRPS15, MRPS16, MRPS18B, MRPS18C, MRPS21, MRPS23, MRPS26, MRPS33, MRPS34, MRPS6, MRPS7, MSI2, MSMO1, MSN, MSRB2, MSX2, MT-ATP6, MT-CO1, MT-CO2, MT-CO3, MT-CYB, MT-ND1, MT-ND2, MT-ND3, MT-ND4, MT-ND4L, MT-ND5, MT1E, MT1X, MT2A, MT4, MTCH1, MTCH2, MTDH, MTSS1, MTX1, MXRA5, MYADM, MYC, MYCBP2, MYDGF, MYH9, MYL12A, MYL12B, MYL6, MYL9, MZT2A, MZT2B, N4BP2L2, NAA10, NAA20, NAA38, NACA, NAE1, NAGK, NANS, NAP1L1, NAP1L4, NAPA, NAPRT, NARS1, NASP, NAXE, NBDY, NCK1, NCOR1, NDFIP2, NDN, NDRG1, NDRG2, NDUFA10, NDUFA11, NDUFA13, NDUFA2, NDUFA3, NDUFA5, NDUFA6, NDUFA7, NDUFA8, NDUFAF3, NDUFB1, NDUFB10, NDUFB11, NDUFB2, NDUFB3, NDUFB4, NDUFB6, NDUFB7, NDUFB9, NDUFC1, NDUFC2, NDUFS2, NDUFS3, NDUFS5, NDUFS6, NDUFS7, NDUFS8, NDUFV1, NDUFV2, NECTIN1, NECTIN2, NEDD8, NEDD9, NELFE, NEMF, NENF, NET1, NFE2L2, NFIA, NFIC, NFIX, NFKBIA, NGDN, NHSL1, NIBAN2, NIFK, NINJ1, NIPSNAP2, NISCH, NME3, NME4, NMT1, NOL7, NONO, NOP10, NOP53, NOP56, NOP58, NPM1, NPNT, NPPC, NR4A1, NRBP1, NSA2, NSFL1C, NSMCE1, NSMCE4A, NSRP1, NT5C, NT5C3A, NTAN1, NTN4, NTRK2, NUCB1, NUCB2, NUCKS1, NUCLEOLIN, NUDC, NUDCD2, NUDT14, NUDT18, NUP37, NUPR1, NUTF2, OAT, OAZ1, OBSL1, OCIAD1, OCIAD2, ODF2L, OFD1, OGA, OGFRL1, OLFM2, OPTN, ORMDL3, OS9, OSBPL8, OSTC, OSTF1, OTUB1, P4HTM, PA2G4, PABPC1, PABPN1, PAFAH1B2, PAFAH1B3, PAIP1, PALLD, PALMD, PAMR1, PAPOLA, PAPSS1, PARM1, PARVA, PBDC1, PCBP1, PCBP2, PCID2, PCMT1, PCNA, PCNP, PCOLCE2, PCYOX1, PDAP1, PDCD10, PDCD2, PDCD5, PDCD6, PDCD6IP, PDCD7, PDHB, PDIA3, PDIA4, PDLIM1, PDLIM4, PDLIM5, PDLIM7, PDPN, PDZRN3, PEBP1, PER1, PET100, PET117, PFDN2, PFDN4, PFKL, PFN1, PFN2, PGAM1, PGK1, PGLS, PGRMC2, PHACTR1, PHB2, PHF14, PHGDH, PHLDA2, PHLDA3, PHPT1, PICALM, PIGP, PIH1D1, PIK3R1, PIM3, PIN4, PKP1, PKP3, PLA2G4A, PLD3, PLEC, PLEKHH2, PLIN2, PLIN3, PLP2, PLPP1, PLS3, PLXDC2, PLXNB2, PMF1, PMPCB, PMVK, PNISR, PNLIPRP3, PNRC1, PNRC2, PODXL2, POLD2, POLDIP2, POLDIP3, POLR1F, POLR2B, POLR2C, POLR2E, POLR2I, POLR2J, POLR2J3, POLR2K, POLR2L, POMC, POMGNT1, POMP, PON2, POP5, POSTN, PPA1, PPA2, PPCS, PPDPF, PPHLN1, PPIA, PPIC, PPIE, PPIG, PPL, PPP1CB, PPP1CC, PPP1R11, PPP1R12A, PPP1R13L, PPP1R14C, PPP1R15A, PPP1R16A, PPP2CA, PPP2R1A, PPP3CA, PPT1, PQBP1, PRDX1, PRDX2, PRDX4, PRDX5, PRELID1, PRKCSH, PRMT1, PRNP, PRPF31, PRPF38B, PRPSAP1, PRR13, PRR9, PRRC2A, PRRC2C, PRRG4, PRSS23, PSAP, PSAT1, PSENEN, PSMA1, PSMA2, PSMA3, PSMA4, PSMA5, PSMA7, PSMB2, PSMB3, PSMB6, PSMB7, PSMC1, PSMC3, PSMC4, PSMC5, PSMC6, PSMD1, PSMD11, PSMD13, PSMD14, PSMD2, PSMD3, PSMD4, PSMD6, PSME1, PSME2, PSMF1, PSMG3, PSORS1C2, PTBP1, PTGES3, PTGFRN, PTGR1, PTK7, PTMA, PTMS, PTOV1, PTP4A1, PTPMT1, PTPN14, PTPRA, PTPRF, PTPRK, PTPRS, PTRHD1, PTS, PTTG1IP, PXDC1, PXMP2, PYCARD, PYCR2, PYGL, PYURF, QDPR, QTRT1, RAB10, RAB11A, RAB11B, RAB13, RAB14, RAB21, RAB2A, RAB34, RAB4A, RAB5IF, RAB8A, RABAC1, RAC1, RAC3, RACK1, RAD21, RAD23A, RAD23B, RAD50, RAI14, RALBP1, RALY, RAMAC, RAMP1, RAN, RANBP2, RAP1A, RARG, RARRES2, RBBP4, RBBP6, RBBP7, RBFOX2, RBIS, RBM25, RBM3, RBM39, RBM6, RBM7, RBMS1, RBMX, RBP1, RBPJ, RBX1, RCAN1, RCN2, RDH11, RDX, REEP5, REL, RER1, RERG, RETREG1, RETREG2, REX1BD, REXO2, RGMA, RHEB, RHOA, RHOB, RHOV, RIC3, RIC8A, RING1, RNASET2, RNF114, RNF13, RNF145, RNF149, RNF152, RNF167, RNF181, RNF187, RNF5, RNH1, RNMT, RNPEP, RNPS1, ROMO1, RPA1, RPA3, RPL10, RPL10A, RPL11, RPL12, RPL13, RPL13A, RPL14, RPL15, RPL17, RPL18, RPL18A, RPL19, RPL21, RPL22L1, RPL23A, RPL24, RPL26, RPL26L1, RPL27A, RPL28, RPL29, RPL3, RPL30, RPL31, RPL32, RPL34, RPL35, RPL35A, RPL36, RPL36A, RPL36AL, RPL37, RPL37A, RPL38, RPL39L, RPL4, RPL41, RPL5, RPL6, RPL7, RPL7A, RPL7L1, RPL8, RPL9, RPLP0, RPLP1, RPLP2, RPN1, RPN2, RPS10, RPS12, RPS14, RPS15, RPS15A, RPS17, RPS18, RPS19, RPS19BP1, RPS2, RPS20, RPS21, RPS24, RPS26, RPS27, RPS27L, RPS28, RPS29, RPS3, RPS3A, RPS4X, RPS5, RPS6, RPS7, RPS8, RPS9, RPSA, RRAGA, RRBP1, RRP7A, RSBN1L, RSF1, RSL1D1, RSL24D1, RSRC2, RSU1, RTCB, RTF1, RTF2, RTN3, RTN4, RWDD1, RXRA, S100A1, S100A10, S100A11, S100A13, S100A14, S100A16, S100A2, S100A3, S100A4, S100A6, S100A7, S100A8, S100A9, SAP18, SAP30BP, SAR1A, SARAF, SAT1, SAT2, SBDS, SBSN, SCAND1, SCARB2, SCFD1, SCOC, SCP2, SCPEP1, SCRN2, SDC1, SDC2, SDC4, SDCBP, SDF2, SDF2L1, SDF4, SDHA, SDHB, SDHD, SEC11A, SEC13, SEC31A, SEC61A1, SEC61B, SEC61G, SEC62, SEC63, SELENBP1, SELENOK, SELENOM, SELENOP, SELENOS, SELENOT, SELENOW, SEMA5A, SERBP1, SERF2, SERINC2, SERINC3, SERINC5, SERP1, SERPINB5, SERPINE2, SERPINF1, SERPING1, SERPINH1, SERTAD2, SESN3, SET, SF1, SF3B1, SF3B2, SF3B4, SF3B5, SF3B6, SFPQ, SFRP1, SFT2D1, SGK1, SH3BGRL, SH3BGRL3, SH3BP5, SH3GLB1, SH3PXD2A, SH3YL1, SHARPIN, SHISA2, SHKBP1, SHMT2, SIL1, SIRAL2, SIRPA, SIRT2, SIVA1, SKIC8, SLC12A2, SLC1A4, SLC1A6, SLC25A11, SLC25A3, SLC25A39, SLC25A4, SLC25A6, SLC27A6, SLC2A1, SLC38A2, SLC38A5, SLC39A10, SLC39A3, SLC39A6, SLC3A2, SLC44A1, SLC44A2, SLC6A6, SLC75A1, SLC7A5, SLC7A8, SLC9D1, SLIRP, SLTM, SLU7, SLX9, SMAP1, SMARCB1, SMARCE1, SMDT1, SMIM14, SMIM19, SMIM20, SMIM26, SMIM30, SMIM7, SMPDL3A, SMTN, SNAI2, SNAP23, SND1, SNRNP200, SNRNP70, SNRPA1, SNRPB, SNRPB2, SNRPD1, SNRPD2, SNRPD3, SNRPE, SNRPF, SNRPG, SNRPN, SNW1, SNX2, SOCS3, SOD2, SON, SOSTDC1, SOX4, SOX9, SP3, SPAG16, SPAG7, SPARC, SPATS2, SPATS2L, SPCS1, SPCS2, SPG21, SPHK1, SPINK5, SPINT1, SPINT2, SPON2, SPRR1B, SPRY1, SPTAN1, SPTBN1, SPTSSA, SQLE, SREK1, SRI, SRM, SRP14, SRP19, SRP72, SRP9, SRPK2, SRRM1, SRSF1, SRSF10, SRSF11, SRSF2, SRSF3, SRSF4, SRSF5, SRSF6, SRSF7, SRSF9, SS18L2, SSB, SSBP1, SSBP3, SSNA1, SSPN, SSR1, SSR2, SSR3, SSRP1, SSU72, STAT3, STIM2, STIP1, STK17A, STK24, STMN1, STMP1, STOM, STOML2, STRAP, STRN3, STT3B, STUB1, STX5, STX8, SUB1, SUCLA2, SUCLG1, SUGT1, SUMF2, SUMO3, SUN1, SUN2, SUPT4H1, SURF1, SURF4, SYAP1, SYF2, SYNE2, SYNGR1, SYNGR2, SYPL1, SYTL1, TACC2, TADA3, TAF12, TAF15, TAF1D, TAF7, TAF9, TALDO1, TANK, TARDBP, TATDN1, TAX1BP1, TAX1BP3, TBL1XR1, TBX1, TCEAL3, TCEAL4, TCEAL8, TCEAL9, TCF25, TCF7L2, TCP1, TECR, TENM2, TEX264, TFAP2A, TFDP2, TFG, TGFB1, TGFB2, TGIF1, THBS1, THBS2, THOC7, THRAP3, THYN1, TIAM1, TIMM10, TIMM13, TIMM8B, TIMM9, TIMMDC1, TIMP1, TIMP2, TIMP3, TIPRL, TKT, TLE3, TLE5, TM2D1, TM2D2, TM2D3, TM4SF1, TM9SF2, TMA7, TMBIM1, TMBIM4, TMBIM6, TMCO1, TMED10, TMED2, TMED3, TMED4, TMED9, TMEM106C, TMEM11, TMEM123, TMEM126A, TMEM141, TMEM147, TMEM14A, TMEM14B, TMEM14C, TMEM165, TMEM179B, TMEM18, TMEM183A, TMEM203, TMEM205, TMEM208, TMEM219, TMEM230, TMEM237, TMEM256, TMEM259, TMEM43, TMEM45A, TMEM50A, TMEM54, TMEM60, TMEM79, TMEM9, TMEM91, TMEM9B, TMSB10, TMSB4X, TMT1A, TMX1, TMX2, TNC, TNFRSF12A, TNFRSF1A, TNFSF10, TNRC6B, TOB1, TOMM20, TOMM22, TOMM7, TP63, TPD52L1, TPGS2, TPM1, TPM2, TPM3, TPM4, TPR, TPRKB, TPT1, TRA2B, TRAM1, TRAPPC2L, TRAPPC3, TRAPPC6A, TRIM2, TRIP6, TRMT10C, TRMT112, TRPS1, TSC22D1, TSC22D4, TSEN34, TSHZ2, TSN, TSNAX, TSPAN3, TSPO, TSPYL1, TSTD1, TTC17, TTC19, TTC3, TTC39C, TUBA1A, TUBA1B, TUBA1C, TUBB, TUBB2A, TUBB2B, TUBB6, TUFM, TUSC3, TWF2, TXN, TXN2, TXNDC12, TXNDC17, TXNDC9, TXNIP, TXNL1, TXNL4A, TYMP, U2AF2, U2SURP, UBA1, UBAC2, UBC, UBE2B, UBE2D2, UBE2E1, UBE2E3, UBE2H, UBE2I, UBE2K, UBE2L3, UBE2N, UBE2V2, UBL5, UBXN1, UBXN4, UBXN6, UCHL3, UFC1, UFD1, UGDH, UGP2, UNC5B, UPF2, UQCC2, UQCC3, UQCR10, UQCR11, UQCRB, UQCRC2, UQCRFS1, UQCRQ, URI1, UROD, USE1, USF2, USP16, USP22, UTP11, UXS1, VAMP2, VAMP8, VAPA, VASH1, VDAC1, VDAC2, VDAC3, VGLL4, VIM, VKORC1, VMA22, VMP1, VPS25, VPS26A, VPS28, VPS29, VPS35, VPS36, VPS37B, VPS4B, VPS51, VSIR, VSNL1, WASF2, WASHC3, WBP11, WBP4, WDR13, WDR18, WDR33, WDR83OS, WIF1, WLS, WSB1, WTAP, XBP1, XRCC5, XRCC6, XRN2, XRRA1, YBX1, YBX3, YIF1A, YIPF3, YIPF4, YIPF5, YPEL3, YPEL5, YTHDF2, YWHAB, YWHAE, YWHAH, YWHAQ, YWHAZ, YY1, ZC3H15, ZCRB1, ZDHHC12, ZFAND1, ZFAND5, ZFP36, ZFP36L1, ZFTRAF1, ZMAT2, ZMPSTE24, ZNF207, ZNF331, ZNF428, ZNF503, ZNF706, ZNG1A, ZNHIT1, ZNRD2, ZRANB2, ZSCAN18, ZYX
